Source: Rummagene, which extracts columns of genes from supplementary tables. Genes are given as human symbols even where the study used another organism, and not in the table's order.

Genes (5): SPARC S100A9 LRG1 CPNE3 CD59
Column: fonc-15-1581015.nxml-Table_7-Proteins

Paper: PMC12307158
